Gene lists read by software from the paper's tables and supplementary files (Rummagene). Names were converted to human gene symbols, whatever the organism studied; row order is not kept.

Genes (5): GAPDH, IL6, MMP13, MMP3, PTGS2
Column: 1672-9145-2024-56-11-1644.nxml--Gene

Paper: PMC11659770
